Paper: PMC10308076
Gene lists read by software from the paper's tables and supplementary files (Rummagene). Names were converted to human gene symbols, whatever the organism studied; row order is not kept.

Column: main.nxml--PARK
Caption: causative genes were identified from linkage analysis by segregating genes from monogenetic PD-affected families (**Table 1**)  PD causative genesSNCAPRKNUnknownUCHL1PINK1DJ-1LRRK2ATP13A2GIGYF2(confronted)HTRA2(confronted)PLA2G6FBXO7VPS35EIF4G1DNAJC6SYNJ1DNAJC13CHCHD2VPS13C
Genes (12): CHCHD2 DNAJC13 DNAJC6 EIF4G1 LRRK2 PARK7 PINK1 PRKN SNCA SYNJ1 VPS13C VPS35

Column: main.nxml--Gene
Genes (16): ATP13A2 CHCHD2 DNAJC13 DNAJC6 EIF4G1 FBXO7 LRRK2 PARK7 PINK1 PLA2G6 PRKN SNCA SYNJ1 UCHL1 VPS13C VPS35
